Paper: PMC11121169 (part 3 of 3)
Source: Rummagene, which extracts columns of genes from supplementary tables. Genes are given as human symbols even where the study used another organism, and not in the table's order.

Column: mmc2.xlsx-Table_S16-Unnamed_4
Genes (1268): A4GALT, AASS, ABCA8, ABCB1, ABCC9, ABCG2, ABHD5, ABI3BP, ABTB2, ACADSB, ACAT1, ACAT2, ACO1, ACSL1, ACSL4, ACSS3, ACTG2, ADA, ADAM19, ADAM22, ADAM33, ADAMTS1, ADAMTS7, ADAMTSL1, ADAMTSL2, ADARB1, ADCY1, ADGRA2, ADGRA3, ADGRL3, ADHFE1, ADI1, ADIPOR2, ADIRF, ADM, ADORA3, ADRA1B, AEN, AGAP9, AGER, AGRN, AGRP, AGTR1, AHDC1, AK7, AKAP19, AKR1C1, AKR7A3, ALAD, ALDH1L1, ALDH2, ALDH3B1, ALDH4A1, ALDOC, ALPL, ALS2CL, AMIGO2, AMOTL1, ANGPT1, ANGPTL1, ANK3, ANKRD44, ANKS1B, ANO1, ANO4, AOX1, APBB1, APBB2, APCDD1, APOC1, APOC2, APOD, APOE, AQP1, AQP11, AREG, ARHGAP15, ARHGAP17, ARHGAP22, ARHGAP31, ARHGAP33, ARHGAP45, ARHGEF10L, ARHGEF17, ARHGEF2, ARHGEF40, ARL5B, ARMCX2, ARMCX3, ARMCX5-GPRASP2, ART4, AS3MT, ASTN1, ATF3, ATOH8, ATP10A, ATP1B2, ATP2A3, ATP2B3, ATP2B4, ATP5PF, ATP6V0B, ATP6V1C2, ATP8B2, ATP8B4, ATP9A, AVPI1, AVPR1A, AXIN2, B3GALT2, B4GALNT3, BAALC, BABAM2, BAG3, BAHCC1, BAIAP2L1, BAMBI, BAX, BCAM, BCAT1, BCL2, BCO2, BEX3, BHLHE40, BHLHE41, BICC1, BIN1, BIRC3, BIRC7, BMI1, BMP4, BNC2, BOC, BOK, BRI3, BRPF3, BTG2, C12orf75, C14orf180, C1orf115, C1orf162, C7, C8orf33, CAB39L, CABP7, CACHD1, CACNA1H, CACNB2, CALN1, CAMK1, CAMK1D, CAMK2D, CAMK2N1, CANX, CAPN5, CARMIL1, CASP9, CAV1, CBLN4, CBX6, CCDC194, CCDC68, CCDC69, CCDC71L, CCDC80, CCDC86, CCL3L1, CCL4, CCL4L2, CCL8, CCN2, CCN3, CCN4, CCN5, CCNG1, CCNH, CD22, CD248, CD37, CD55, CD69, CD74, CD86, CDH12, CDH19, CDH23, CDK20, CDK9, CDKN1C, CDS1, CEACAM1, CEBPD, CEP135, CFD, CGNL1, CH25H, CHPT1, CHRD, CHRDL1, CILK1, CIMIP2B, CISH, CITED4, CKB, CLCN7, CLDN1, CLDN11, CLDN5, CLEC4M, CLIC5, CLMP, CLSTN2, CLTCL1, CMAS, CMPK2, CMTM8, CNN1, CNN2, CNTN1, COCH, COL14A1, COL15A1, COL18A1, COL27A1, COL4A3, COL4A4, COL5A1, COL5A3, COL9A2, COLEC12, COLGALT2, COMMD4, COQ9, CORO1A, CP, CPB1, CPEB4, CPLX3, CPNE2, CPNE7, CREB1, CREBL2, CREG1, CRIP1, CRIP2, CRISPLD2, CRYAB, CSF1R, CSF2RA, CSGALNACT1, CSRNP1, CST5, CTSD, CTSK, CTSZ, CTTNBP2, CTXND1, CXCL10, CXCL11, CXCL14, CXCL2, CXCL8, CXCL9, CYB5A, CYB5R3, CYCS, CYFIP2, CYP11A1, CYP11B2, CYP17A1, CYP21A2, CYP26B1, CYP51A1, CYSTM1, DAB2, DAB2IP, DACH1, DACT3, DAPL1, DCN, DDAH1, DDB2, DDIT4, DDRGK1, DDX60, DDX60L, DECR1, DEDD2, DEF6, DENND2A, DENND3, DEPP1, DES, DGAT1, DGKG, DHCR24, DHCR7, DHX32, DKK3, DLK1, DMAP1, DMD, DNAH11, DNAI3, DNAJA4, DNAJB1, DNASE1L3, DOCK4, DOCK6, DPEP1, DPP10, DPP4, DPT, DSC2, DTNA, DUOX1, DUSP1, DUSP16, DUSP4, DXO, DZIP1, EBF1, EBF4, EBP, ECE1, ECH1, ECHDC3, ECM2, ECRG4, EDIL3, EEF1A2, EEF1B2, EFCAB13, EFEMP1, EFNA1, EFS, EGFLAM, EGR1, EGR2, EGR3, EHBP1L1, EHD3, EHD4, EIF2A, EIF2S3B, EIF4EBP2, ELL2, ELN, EMID1, EML6, EMP2, ENG, ENPP3, EOLA1, EPAS1, EPHA2, EPHX1, EPHX2, EPS8L2, ERBB2, ERG28, ERMP1, ERN1, ESM1, ESR1, ETS2, ETV1, ETV5, EVC, F10, F13A1, F2R, F2RL3, FABP4, FABP5, FADS1, FAM107A, FAM107B, FAM162A, FAM163B, FAM171B, FAM20C, FAM53B, FAT4, FATE1, FBLIM1, FBLN2, FBLN5, FBN1, FBP1, FBXL7, FBXO17, FBXO22, FCGBP, FCGR2A, FCN2, FCN3, FDFT1, FDX1, FERMT3, FGD2, FGFR1, FGFRL1, FGG, FIBCD1, FIBIN, FILIP1, FKBP1A, FKBP5, FLNB, FMNL3, FMO3, FN3K, FOLR2, FOS, FOSB, FOXC1, FOXO4, FPR1, FRMD6, FSCN1, FST, FSTL3, FTH1, FTL, FYB1, G0S2, GABARAPL1, GABBR2, GABPB2, GADD45B, GAL3ST2, GAL3ST4, GALC, GALNT13, GALNT15, GAS1, GASK1A, GATM, GBP1, GBP2, GBP4, GBP5, GCLM, GDF15, GEM, GFOD1, GFOD2, GHITM, GIMAP6, GJA1, GLI3, GLIPR1, GLRX, GNA14, GNAS, GNB4, GNB5, GNG7, GNS, GPC3, GPC4, GPCPD1, GPER1, GPRC5A, GPRC5C, GPSM1, GPSM2, GPX4, GRAMD1B, GRB10, GRK3, GRK5, GSDME, GSTA3, GSTA4, GUCY1A1, GZF1, H1-3, H1-5, H2BC14, H2BC17, H3C8, H4C6, HAAO, HABP4, HACD4, HAND2, HBA1, HBA2, HBEGF, HDHD3, HELZ2, HEPH, HERC5, HERC6, HES4, HEYL, HGF, HHATL, HHIP, HIF3A, HLA-DMA, HLA-DMB, HLA-DPB1, HLA-DQA1, HLA-DRA, HLF, HMGCR, HMOX1, HOXA5, HOXB8, HOXC6, HOXD4, HPGD, HS3ST1, HSPA1A, HSPA1B, HSPA2, HSPA4L, HSPA6, HSPB1, HSPB7, HSPD1, HSPH1, HTATIP2, ID1, ID3, IDI1, IDUA, IER2, IER3, IER5, IFI44, IFI44L, IFI6, IFIT1, IFIT2, IFIT3, IFITM10, IGF1, IGFBP3, IGFBP4, IGFN1, IGSF10, IL16, IL1B, IL1R1, IL1RN, IL32, IL33, IL34, ILRUN, INHA, INSIG1, IRAK3, IRF1, IRF7, ISG15, ITGA1, ITGA11, ITGA5, ITGA8, ITGA9, ITM2C, ITPK1, ITPR3, ITSN1, JAG2, JAM2, JCAD, JCHAIN, JDP2, JMJD4, JPH2, JUN, JUNB, KCNA4, KCNE3, KCNH3, KCNJ5, KCNK2, KCNK3, KCNMA1, KCNMB4, KCTD12, KDM1B, KDM6A, KIAA0930, KIAA1755, KIF16B, KIF5C, KITLG, KLF4, KLF5, KLF6, KLHDC8A, KLHDC8B, KLHL15, KLHL5, KLHL6, KLK1, KREMEN1, KRT18, KRT8, KTN1, LAIR1, LAMB1, LAMC3, LAMP2, LAMTOR3, LCN12, LCNL1, LDLR, LDLRAD3, LDLRAD4, LEF1, LENG8, LEPROTL1, LGI3, LHFPL6, LILRA2, LILRB2, LILRB5, LIMD2, LIPE, LMCD1, LMO3, LMOD1, LMTK2, LOXL3, LPAR1, LRCH1, LRFN4, LRP5, LRRC38, LRRC58, LRRC8A, LRRK1, LRRN4CL, LSR, LSS, LTBP2, LTBP4, LUC7L3, LURAP1, LURAP1L, LXN, LY6E, MAGEH1, MAMDC2, MAMLD1, MAP1B, MAP1LC3A, MAP2K4, MAP3K3, MAP3K5, MAP3K6, MAP3K7CL, MAPK10, MARCKS, MARCKSL1, MARCO, MATN2, MBD3, MBNL3, MC2R, MCAM, MCF2L, MCL1, MCOLN3, MCTP2, MED12L, MERTK, MFAP4, MFAP5, MFGE8, MFHAS1, MGARP, MGAT4A, MGP, MGST1, MICAL1, MICAL2, MIDN, MIF, MIMS2, MINAR1, MKNK2, MLKL, MMAB, MMP14, MMRN1, MNDA, MOB3B, MOB4, MOCOS, MORC4, MOXD1, MPG, MPPED2, MPRIP, MRAP, MRC2, MREG, MRGPRF, MSMO1, MSRB3, MT1E, MT1F, MT1G, MT1X, MT2A, MT3, MTCL3, MTFR1, MTSS1, MUSTN1, MVD, MVK, MX1, MX2, MXRA8, MYC, MYD88, MYL3, MYO10, MYO15B, MYO1B, MZB1, NAALAD2, NADK, NAF1, NAV3, NBL1, NCAM1, NCAM2, NCF4, NDEL1, NDN, NDRG4, NDUFB5, NDUFS8, NEGR1, NEK3, NET1, NETO2, NEURL1B, NFASC, NFATC1, NFATC2, NFIL3, NFKBID, NFKBIZ, NGFR, NHERF1, NIBAN1, NID1, NKD1, NLK, NOSTRIN, NOTCH3, NOTCH4, NPAS3, NPC1, NPDC1, NPFF, NPNT, NPR3, NPTX1, NPTX2, NR0B2, NR2F1, NR4A1, NR4A2, NR4A3, NRCAM, NRGN, NRTN, NRXN2, NSDHL, NT5DC2, NUAK1, NUCB1, NUDT19, NUPR1, NXN, NXPH1, NYNRIN, OAS1, OAS2, OAS3, OASL, OAZ1, OBSCN, OBSL1, OGN, OLFM1, OLFML3, OMD, OSGIN1, OSR2, OSTM1, OTULINL, P3H2, P3H3, P4HA2, P4HB, PAH, PALM, PAPLN, PAPPA, PAPSS2, PAQR8, PARP14, PBX1, PC, PCBP2, PCBP4, PCDH10, PCDH18, PCLO, PCNX2, PCNX4, PCP4, PCSK6, PDE1B, PDE2A, PDE5A, PDGFB, PDGFRA, PDGFRB, PDLIM3, PDLIM4, PDZD4, PEAR1, PEG3, PELI1, PER1, PEX3, PFKFB3, PGAM1, PGF, PGK1, PGM2, PGM5, PGRMC1, PHETA1, PHF12, PHF19, PHLDA1, PHLDB2, PHYH, PHYHIP, PHYHIPL, PIEZO1, PIGP, PIK3IP1, PIK3R1, PIK3R3, PIR, PKHD1L1, PLA2G12A, PLA2G4C, PLAAT3, PLAC9, PLAUR, PLB1, PLCB2, PLCG2, PLCL2, PLD2, PLD5, PLEKHA4, PLEKHA5, PLEKHB2, PLEKHG2, PLEKHG3, PLEKHG5, PLEKHO1, PLEKHO2, PLIN2, PLN, PLP2, PLPP1, PLXNA4, PNMA2, PNMA3, PODN, PON2, POPDC2, PORCN, POSTN, POU2AF1, POU3F1, PPFIBP1, PPIB, PPP1R3C, PPP2R2B, PRDX3, PRDX4, PRDX5, PRELP, PRF1, PRICKLE4, PRKCA, PRKCD, PRLR, PROCR, PRPS2, PRRX1, PRUNE2, PSAP, PSD3, PSD4, PSME2, PTER, PTGDS, PTGER3, PTGES3, PTGFR, PTGFRN, PTGIS, PTMA, PTMS, PTN, PTP4A3, PTPN9, PTPRB, PTPRC, PTPRF, PTS, PWWP3B, PYCR2, PYROXD2, QPRT, RAB20, RAB22A, RAB38, RAB4B, RAB9A, RAC2, RADX, RAI2, RALYL, RANBP10, RAP1GAP, RAPGEF4, RARG, RASAL1, RASD1, RASGRP2, RASSF4, RBMS3, RBP4, RBPMS2, RCAN2, RELN, RENBP, REPS2, RFC3, RFLNB, RFTN1, RFTN2, RGL1, RGMA, RGN, RGS1, RGS2, RGS7, RHBDD2, RHBDF1, RHCG, RIDA, RIGI, RILP, RIMS2, RIN2, RIPOR3, RNF122, RNF144A, RNF187, ROBO3, ROCK2, RORA, RORB, RPRM, RRAGD, RRAS, RRM2B, RSAD2, RSPO3, RSRP1, RUNX1, S100A10, S100A8, S100A9, S1PR3, SAA1, SAMD4A, SAMD9L, SAMHD1, SAT2, SBNO2, SBSPON, SC5D, SCARA3, SCARB1, SCD, SCD5, SCIN, SCLT1, SCN1B, SCN7A, SCNN1A, SCPEP1, SCRN1, SCUBE3, SDF2, SEC16B, SECTM1, SEL1L3, SELENBP1, SEMA3C, SERINC2, SERINC5, SERPINE1, SERPINF1, SESN2, SESN3, SETBP1, SFRP4, SFXN4, SGPP2, SGSH, SH3BP5, SH3D19, SH3RF2, SHF, SHH, SHISA4, SHISA8, SHOC1, SHPK, SHROOM4, SIAH2, SIGLEC1, SIRAL2, SIRT1, SKAP1, SLC12A2, SLC15A3, SLC19A2, SLC1A3, SLC1A4, SLC1A5, SLC22A17, SLC25A10, SLC26A2, SLC27A6, SLC2A1, SLC37A2, SLC38A1, SLC38A5, SLC3A2, SLC40A1, SLC4A8, SLC51A, SLC5A3, SLC6A9, SLC8A1, SLCO2A1, SLCO2B1, SLF2, SLIT2, SLIT3, SLITRK4, SMAD3, SMIM10L1, SMIM3, SMOC2, SMS, SNAI2, SNAP47, SNCG, SNTB1, SNX4, SOBP, SOCS1, SOCS2, SOCS3, SOD1, SOD3, SOX13, SPARCL1, SPATA6, SPECC1, SPEG, SPMIP5, SPOCK1, SPOCK2, SPON1, SPP1, SPSB1, SPTLC2, SPTSSA, SQLE, SQOR, SQSTM1, SRGN, SRPX, SRRM3, SSPN, SSTR5, ST3GAL2, ST3GAL4, ST3GAL6, ST6GALNAC5, STAR, STARD13, STARD4, STC1, STC2, STEAP4, STMN2, STX11, STX3, STXBP5L, SULF2, SULT1E1, SULT2A1, SUSD5, SVEP1, SVIL, SYNE1, SYNE3, SYNPO2, SYTL2, SYTL5, TAC1, TAFA4, TASL, TBC1D1, TBC1D3B, TBX18, TBX2, TCEAL9, TCF21, TCIRG1, TEAD2, TEC, TENT5A, TENT5C, TESC, TGFBR3, THBD, THBS2, THEMIS2, THY1, TINAGL1, TKFC, TLCD2, TM6SF1, TM7SF2, TMEM106A, TMEM108, TMEM132A, TMEM158, TMEM160, TMEM176A, TMEM176B, TMEM179, TMEM200A, TMEM204, TMEM37, TMEM38B, TMEM59, TMEM88, TMEM97, TMOD1, TNFAIP3, TNFRSF21, TNFRSF25, TNIK, TNNC1, TNNI3, TNNT2, TOB1, TOB2, TPD52L1, TPST2, TRAF4, TRIB1, TRIM14, TRIM25, TRIM47, TRPV1, TSPAN12, TSPAN13, TSPAN33, TSPAN7, TSPAN8, TSPYL2, TTYH2, TTYH3, TXN2, TXNIP, TXNRD1, UAP1, UAP1L1, UBE2QL1, UCHL1, UGCG, UNC13A, UNC13D, UQCRB, UQCRC1, USP15, USP18, USP32, USP36, USP53, VAPB, VASN, VAT1, VAT1L, VCAM1, VCAN, VDR, VGLL3, VIPR1, VPS37B, VSNL1, VTN, VWA5B2, VWF, WDFY4, WDR59, WFDC1, WFS1, WHR1, WNK3, WNT11, WNT4, WSB1, WTIP, YARS1, ZBTB7C, ZDHHC19, ZFP36, ZFP36L2, ZFPM2, ZMAT3, ZMPSTE24, ZNF154, ZNF189, ZNF217, ZNF275, ZNF331, ZNF385A, ZNF423, ZNF431, ZNF467, ZNF501, ZNF503, ZNF536, ZNF671, ZNF714

Column: mmc2.xlsx-Table_S18-Table_S18
Genes (8): CX3CL1, CX3CR1, GPR132, P2RY12, P2RY13, P2RY14, P2RY2, P2RY6

Column: mmc2.xlsx-Table_S18-Unnamed_1
Genes (27): ANO1, ANO10, ANO2, ANO3, ANO4, ANO5, ANO6, ANO7, ANO8, ANO9, ATP10A, ATP11A, ATP11C, ATP8A1, ATP8A2, C1QA, C1QB, C1QC, C3, CALR, CDC50A, SLAMF7, TUB, TULP1, XKR4, XKR8, XKR9

Column: mmc2.xlsx-Table_S18-Unnamed_2
Genes (21): ADGRB1, AXL, CD300LB, FCGR1A, GAS6, ITGAM, ITGAV, ITGAX, ITGB2, ITGB3, ITGB5, LGALS3, LRP1, MERTK, MFGE8, PROS1, STAB2, TIMD4, TREM2, TYRO3, TYROBP

Column: mmc2.xlsx-Table_S18-Unnamed_3
Genes (7): B2M, CD274, CD47, FCGR2B, LILRB1, PDCD1, SIRPA

Column: mmc2.xlsx-Table_S18-Unnamed_4
Genes (75): ACHE, ACP5, ADAMDEC1, AIF1, ALOX15, APOL6, AQP9, ARRB1, BHLHE41, C5AR1, CCL19, CCL22, CCL5, CCL7, CCL8, CCR7, CD38, CD4, CD40, CD68, CFP, CLEC10A, COL8A2, CRYBB1, CSF1, CXCL10, CXCL11, CXCL9, CYP27A1, CYP27B1, DHX58, EBI3, FES, FRMD4A, FZD2, GGT5, GPC4, GSTT1, HK3, HRH1, HTR2B, IGSF6, IL2RA, KYNU, LAG3, LAMP3, MARCO, MMP9, NCF2, NOD2, NPL, P2RY13, PLA1A, PLA2G7, PTGIR, QPCT, RASSF4, RENBP, RSAD2, SIGLEC1, SLAMF1, SLAMF8, SLC12A8, SLC15A3, SLC2A6, SOCS1, TLR7, TLR8, TNFAIP6, TNFSF14, TNIP3, TREM2, TRPM4, VNN1, WNT5B

Column: mmc2.xlsx-Table_S18-Unnamed_5
Genes (40): ATP6V0D2, C3AR1, CCL7, CD300LB, CD300LD, CD40, CD5L, CD72, CLEC4D, CXCL11, CXCL9, CYSLTR2, DDX60, EGR2, FCGR1A, HAL, HERC6, HK3, HPGDS, HTR2B, IL18BP, KCNK13, LAIR1, LPXN, LY9, MARCO, MCOLN2, MSR1, MX1, PLAU, RCBTB2, SLC9A9, SLFN5, SPIC, TBXAS1, TFEC, TIMD4, TLR8, TMEM202, TREM2

Column: mmc2.xlsx-Table_S18-Unnamed_6
Genes (81): ACP5, AIF1, ALOX5AP, APOE, BASP1, C1QA, C1QB, C1QC, C5AR1, CCL2, CCL3, CCL4, CCRL2, CD14, CD52, CD68, CD74, CD83, CDKN1A, CORO1A, COTL1, CSF1R, CSF2RA, CTSC, CTSS, CTSZ, CXCL1, CXCL16, CXCL2, CYBA, CYBB, DUSP1, DUSP2, FCER1G, FXYD5, FYB1, GDF15, GLIPR1, H3-3B, HEXB, IER5, IFRD1, IL1B, KLF6, LAPTM5, LCP1, LGALS3, LGMN, LST1, LY86, MAFB, MMP12, MMP13, MPEG1, MS4A7, NFKBIA, NFKBIZ, NLRP3, PIK3R1, PIM1, PLA2G7, PLD4, PLEK, PPP1R15A, PSAP, RAB20, RASGEF1B, RGS1, RGS10, SDC4, SLC15A3, SRGN, TGFBI, TMSB4X, TNF, TNFAIP3, TNFSF9, TYROBP, UNC93B1, VCAM1, ZFP36

Column: mmc2.xlsx-Table_S18-Unnamed_7
Genes (12): CD5L, CLEC4D, DPPA3, HAL, HPGDS, HTR2B, KCNK13, LY9, MCOLN3, RCBTB2, SLC9A9, TREM2

Column: mmc2.xlsx-Table_S18-Unnamed_8
Genes (18): CALHM6, CCL7, CD40, CD72, CXCL11, CXCL9, CYSLTR2, DDX60, FCGR1A, HERC6, HK3, IL18BP, MARCO, MSR1, MX1, SLFN5, SPIC, TIMD4

Column: mmc2.xlsx-Table_S18-Unnamed_9
Genes (15): ATP6V0D2, C3AR1, CD300LB, CD300LD, EGR2, LAIR1, LIPN, LPXN, LYZL4, MCOLN2, PLAU, TBXAS1, TFEC, TLR8, TMEM202

Column: mmc2.xlsx-Table_S18-Unnamed_10
Genes (5): CD19, CD79A, CHST3, PAX5, POU2AF1

Column: mmc2.xlsx-Table_S18-Unnamed_22
Genes (34): ACE2, AKR1B10, ANGPTL2, BBOX1, CLIC5, CPA2, EHF, GABBR2, GNAZ, GPRC5A, H2AC8, H2BC21, HEPH, HOXB3, IFT74, KRT19, LAMA3, LAMB3, LRP8, MAP7, NEIL3, PLEKHO1, QPCT, QTRT1, SACS, SLC7A5, TDO2, TERT, TESC, TGFB1, TMCO6, TXNIP, WDR76, WIF1

Column: mmc2.xlsx-Table_S18-Unnamed_23
Genes (18): CD55, CD9, CPE, ESF1, FAM131A, FAM43A, GEM, GMFG, IQGAP2, ITGA2, ITPKA, NGF, NR4A2, PECAM1, PTGES, RPS6KA5, SLAMF8, TESC

Column: mmc2.xlsx-Table_S18-Unnamed_24
Genes (20): A2M, ACTN1, ACTN4, ACTR2, COL1A1, COL1A2, FN1, HSP90AA1, HSP90AB1, HSPA8, HSPD1, IGFBP3, MMP2, MSN, MYH9, PFN1, PSMA5, SERPINE1, TIMP2, VCL

Column: mmc2.xlsx-Table_S18-Unnamed_25
Genes (155): ACSL4, AMPD3, ANGPTL4, ARSG, ATP1B1, ATP2B1, BIRC3, BMP2, C3, CCL2, CCL7, CD55, CD82, CHST11, CKS2, CLDN1, CLGN, CORO2B, CXADR, CXCL1, CXCL10, CXCL2, CYP2S1, DOCK5, DUSP1, DUSP5, DUSP6, E2F7, EHF, ELOVL4, ENC1, ENO2, ENTPD7, FER1L6, FGF2, FJX1, FLRT3, FOS, G0S2, GAL, GDF15, GEM, GFPT2, GK, GLA, GLIS3, GNG11, HBEGF, HIVEP2, HK2, HMGA2, HRAS, ICAM1, IER3, IL11, IL18R1, IL1A, IL1B, IL7R, INA, INHBA, INSIG1, IRAK2, IRAK3, ITGA2, ITGA6, KCNJ15, KYNU, LIF, LPXN, LRP12, LRP8, MARCHF3, MCTP1, MFSD2A, MICAL2, MMP3, NAMPT, NCEH1, NDP, NEFM, NFKB2, NFKBIA, NFKBIZ, NINJ1, NPC1, NR4A1, NR4A2, NRG1, NRIP3, NT5E, ODC1, OGFRL1, OSGIN2, PAQR5, PDK4, PGM2L1, PIM2, PLA2G4A, PLAU, PLAUR, PLK3, PMAIP1, PNP, PRDM1, PTGES, PTGFR, PTGS2, PTPRN, QPCT, RAB27B, RAC2, RGS4, RGS5, RIPK2, RNF128, RNF144B, SAT1, SEMA6D, SEMA7A, SERPINB2, SERPINB8, SERPINE1, SLC16A6, SLC20A1, SLC22A4, SLC25A37, SLC2A6, SLC39A14, SLC39A8, SLC43A3, SLC6A15, SLC7A2, SMOX, SPRY2, SPRY4, STC1, TFPI2, TIPARP, TM4SF1, TMEFF2, TMEM132A, TMEM156, TMEM171, TMEM38B, TMX4, TNFAIP3, TNFAIP6, TNFSF15, TRIB1, TSPAN13, VEGFA, VSNL1, ZC3H12A, ZC3H12C

Column: mmc2.xlsx-Table_S18-Unnamed_26
Genes (68): ALDH1A3, ANAPC10, CD44, CDKN1A, CDKN1C, CDKN2A, CDKN2B, CDKN2D, CITED2, CLTB, COL1A2, CREG1, CRYAB, CXCL14, CYP1B1, EEF1A1, EIF2B2, FN1, GSN, GUK1, HPS5, HSPA2, HTATIP2, ID1, IGF1R, IGFBP2, IGFBP3, IGFBP4, IGFBP5, IGFBP6, IGFBP7, IGSF3, ING1, IRF5, IRF7, ISG15, LAMA1, LDB2, MAP1LC3B, MAP2K3, MDM2, NDN, NRG1, OPTN, RAB13, RAB31, RAB5B, RABGGTA, RAC1, RBL2, RGL2, RHOB, RRAS, S100A11, SERPINB2, SERPINE1, SMPD1, SMURF2, SOD1, SPARC, STAT1, TES, TFAP2A, THBS1, TNFAIP2, TNFAIP3, TSPYL5, VIM

Column: mmc2.xlsx-Table_S18-Unnamed_27
Genes (42): ANG, CCL11, CCL25, CCL8, CXCL1, CXCL12, CXCL2, EGF, EGFR, FAS, FGF2, FGF7, HGF, ICAM1, IGFBP2, IGFBP3, IGFBP4, IGFBP6, IGFBP7, IL15, IL1A, IL1B, IL6ST, IL7, MIF, MMP12, MMP13, MMP14, MMP3, NGF, PIGF, PLAT, PLAU, PLAUR, SERPINB2, SERPINE1, TIMP1, TIMP2, TNFRSF11B, TNFRSF1A, TNFRSF1B, VEGFA

Column: mmc2.xlsx-Table_S18-Unnamed_28
Genes (125): ACVR1B, ANG, ANGPT1, ANGPTL4, AREG, AXL, BEX3, BMP2, BMP6, C3, CCL1, CCL13, CCL16, CCL2, CCL20, CCL24, CCL26, CCL3, CCL3L1, CCL4, CCL5, CCL7, CCL8, CD55, CD9, CSF1, CSF2, CSF2RB, CST4, CTNNB1, CTSB, CXCL1, CXCL10, CXCL12, CXCL16, CXCL2, CXCL3, CXCL8, CXCR2, DKK1, EDN1, EGF, EGFR, EREG, ESM1, ETS2, FAS, FGF1, FGF2, FGF7, GDF15, GEM, GMFG, HGF, HMGB1, ICAM1, ICAM3, IGF1, IGFBP1, IGFBP2, IGFBP3, IGFBP4, IGFBP5, IGFBP6, IGFBP7, IL10, IL13, IL15, IL18, IL1A, IL1B, IL2, IL32, IL6, IL6ST, IL7, INHA, IQGAP2, ITGA2, ITPKA, JUN, KITLG, LCP1, MIF, MMP1, MMP10, MMP12, MMP13, MMP14, MMP2, MMP3, MMP9, NAP1L4, NRG1, PAPPA, PECAM1, PGF, PIGF, PLAT, PLAU, PLAUR, PTBP1, PTGER2, PTGES, RPS6KA5, SCAMP4, SELPLG, SEMA3F, SERPINB4, SERPINE1, SERPINE2, SPP1, SPX, TIMP2, TNF, TNFRSF10C, TNFRSF11B, TNFRSF1A, TNFRSF1B, TUBGCP2, VEGFA, VEGFC, VGF, WNT16, WNT2

Column: mmc2.xlsx-Table_S18-Unnamed_29
Genes (43): ANG, CCL11, CCL25, CCL8, CXCL1, CXCL12, CXCL2, EGF, EGFR, FAS, FGF2, FGF7, HGF, ICAM1, IGFBP2, IGFBP3, IGFBP4, IGFBP6, IGFBP7, IL15, IL1A, IL1B, IL6ST, IL7, MIF, MMP12, MMP13, MMP14, MMP3, NGF, PIGF, PLAT, PLAU, PLAUR, SERPINB2, SERPINE1, TIMP1, TIMP2, TNFRSF10C, TNFRSF11B, TNFRSF1A, TNFRSF1B, VEGFA

Column: mmc2.xlsx-Table_S18-Unnamed_30
Genes (17): ACTC1, APLNR, ATP2A1, CASP7, CISH, CMA1, HOXA1, ITGB5, MEF2B, MYL4, NOTCH1, RARG, SH3BP1, TNNC1, TNNI1, TNNT1, TRAF5

Column: mmc2.xlsx-Table_S18-Unnamed_31
Genes (22): CCL20, CD83, CXCL1, CXCL2, GCH1, GFPT2, IRF1, NFKB1, NFKB2, NFKBIA, NFKBIE, PLK2, PTGS2, REL, RELB, SDC4, TNFAIP2, TNFAIP3, TNFRSF9, TNIP1, TRAF1, ZFP36

Column: mmc2.xlsx-Table_S18-Unnamed_32
Genes (86): BCL6, BIRC3, C3, CCL2, CDKN1B, CSRNP1, CTSS, CXCL2, EDN1, FN1, GADD45B, HHEX, IGFBP3, IGFBP5, IL1A, IL1B, JAG1, KLF4, MMP9, NFKBIA, NUAK2, PLAU, PLAUR, PLEK, PLK2, PLPP3, PMEPA1, PMP22, PNRC1, PPP1R15A, PTGER4, PTGS2, PTPRE, RCAN1, REL, RELA, RELB, RHOB, RIPK2, RNF19B, SAT1, SDC4, SERPINB2, SERPINB8, SERPINE1, SGK1, SIK1, SLC16A6, SLC2A3, SLC2A6, SMAD3, SNN, SOCS3, SOD2, SPHK1, SPSB1, SQSTM1, STAT5A, SULF1, TANK, TAP1, TGIF1, THBS1, TIPARP, TLR2, TNC, TNF, TNFAIP2, TNFAIP3, TNFAIP6, TNFAIP8, TNFRSF9, TNFSF9, TNIP1, TNIP2, TPST1, TRAF1, TRIB1, TRIP10, TSC22D1, TUBB2A, VEGFA, YRDC, ZBTB10, ZC3H12A, ZFP36

Column: mmc2.xlsx-Table_S18-Unnamed_33
Genes (124): ABCA1, ACKR3, ATF3, ATP2B1, B4GALT1, B4GALT5, BCL3, BCL6, BHLHE40, BIRC2, BIRC3, BMP2, BTG1, BTG2, BTG3, CCL2, CCL4, CCL5, CCND1, CCNL1, CCRL2, CD44, CD69, CD80, CD83, CDKN1A, CEBPB, CEBPD, CFLAR, CLCF1, CSF1, CXCL1, CXCL10, CXCL2, DENND5A, DNAJB4, DRAM1, DUSP1, DUSP2, DUSP4, DUSP5, EDN1, EFNA1, EGR1, EGR2, EGR3, EHD1, EIF1, ETS2, F2RL1, F3, FJX1, FOS, FOSB, FOSL1, FOSL2, FUT4, G0S2, GADD45A, GADD45B, GCH1, GEM, GFPT2, GPR183, HBEGF, HES1, ICAM1, ID2, IER2, IER3, IER5, IFIH1, IFIT2, IFNGR2, IL15RA, IL18, IL1A, IL1B, IL6ST, IL7R, INHBA, IRF1, IRS2, JAG1, JUN, JUNB, KDM6B, KLF10, KLF2, KLF4, KLF6, KLF9, KYNU, LAMB3, LDLR, LIF, LITAF, MAFF, MAP2K3, MAP3K8, MARCKS, MCL1, MXD1, MYC, NAMPT, NFAT5, NFE2L2, NFIL3, NFKB1, NFKB2, NFKBIA, NFKBIE, NINJ1, NR4A1, NR4A2, NR4A3, OLR1, PANX1, PDE4B, PDLIM5, PER1, PFKFB3, PHLDA1, RIGI

Column: mmc2.xlsx-Table_S18-Unnamed_34
Genes (21): CHUK, FADD, IKBKB, IKBKG, IL1A, IL1R1, MAP3K1, MAP3K14, MAP3K7, MYD88, NFKB1, NFKBIA, RELA, RIPK1, TAB1, TNF, TNFAIP3, TNFRSF1A, TNFRSF1B, TRADD, TRAF6

Column: mmc2.xlsx-Table_S18-Unnamed_35
Genes (102): AIMP1, BMP1, BMP15, BMP2, BMP3, BMP4, BMP5, BMP6, BMP7, C1QTNF4, CCL11, CCL17, CCL19, CCL2, CCL22, CCL25, CCL3, CCL4, CCL5, CCL7, CCL8, CKLF, CLCF1, CMTM3, CMTM5, CMTM7, CMTM8, CRLF2, CSF1, CTF1, CX3CL1, CXCL1, CXCL10, CXCL12, CXCL14, CXCL16, CXCL2, CXCL9, EBI3, EDN1, FASLG, FGF2, FLT3LG, GDF10, GDF11, GDF15, GDF3, GDF6, GDF9, GREM1, GREM2, GRN, HMGB1, IL11, IL15, IL16, IL17D, IL18, IL1A, IL1B, IL1RN, IL2, IL27, IL33, IL34, IL4, IL7, INHA, INHBA, INHBB, LEFTY1, LEFTY2, LIF, LTB, MIF, NAMPT, NDP, OSM, PF4, PGLYRP1, PIGQ, SCG2, SPP1, TGFB1, TGFB2, TGFB3, THPO, TIMP1, TNF, TNFSF10, TNFSF12, TNFSF13, TNFSF13B, TNFSF14, TNFSF15, TNFSF8, TNFSF9, TSLP, VEGFA, WNT2, WNT5A, XCL1

Column: mmc2.xlsx-Table_S18-Unnamed_36
Genes (15): ARL8B, CLN3, CORO1A, MYO7A, P2RX7, PIKFYVE, PLA2G5, RAB14, RAB20, RAB34, RAB7B, SPG11, SRPX, SYT7, TMEM175

Column: mmc2.xlsx-Table_S18-Unnamed_37
Genes (18): ABCA7, ADGRB1, ALOX15, BECN1, MEGF10, RAC1, RAC2, RHOBTB1, RHOBTB2, RHOG, RHOH, THBS1, TREM2, XKR4, XKR5, XKR6, XKR7, XKR8

Column: mmc2.xlsx-Table_S18-Unnamed_38
Genes (36): AGER, ANXA1, CALR, CD14, CD274, CD36, FPR1, FPR2, HMGB1, HMGN1, HSP90AA1, HSP90AB1, HSPA4, HSPD1, IL1A, IL33, LRP1, MARCO, MSR1, PRDX1, PTGER1, PTGER2, PTGER3, PTGER4, PTGS2, S100A8, S100A9, SCARA3, SCARA5, THBS1, TLR1, TLR2, TLR3, TLR4, TLR5, TLR6

Column: mmc2.xlsx-Table_S18-Unnamed_39
Genes (46): ABCA7, ADGRB1, ALOX15, ANXA1, AXL, BECN1, C2, C3, CCL2, CCR2, CD300LF, CD36, GAS6, HMGB1, ITGAV, ITGB3, JMJD6, LRP1, MARCO, MEGF10, MERTK, MFGE8, NR1H3, PEAR1, RAB14, RAC1, RAC2, RARA, RHOBTB1, RHOBTB2, RHOG, RHOH, SCARB1, SPG11, TGM2, THBS1, TIMD4, TREM2, TXNDC5, TYRO3, TYROBP, XKR4, XKR5, XKR6, XKR7, XKR8

Column: mmc2.xlsx-Table_S18-Unnamed_40
Genes (48): ADGRB1, ANO1, ANO10, ANO2, ANO3, ANO4, ANO5, ANO6, ANO8, ATP10A, ATP11A, ATP11C, ATP8A1, ATP8A2, AXL, C1QA, C1QB, C1QC, C3, CALR, CD300LB, CX3CL1, GAS1, GPR132, ITGAM, ITGAV, ITGAX, ITGB2, ITGB3, ITGB5, LGALS3, LRP1, MERTK, MFGE8, P2RY12, P2RY13, P2RY14, P2RY2, P2RY6, PROS1, SLAMF7, TIMD4, TREM2, TUB, TULP1, TYRO3, XKR4, XKR8

Column: mmc2.xlsx-Table_S18-Unnamed_41
Genes (34): ABCA1, ABCG1, ADGRB1, AXL, C5AR1, CALR, CD14, CD163, CD36, CD47, CD68, CX3CL1, CX3CR1, DOCK1, ELMO1, FCGR2B, GAS6, ITGAM, ITGAV, ITGB3, ITGB5, LGALS3, MERTK, MRC1, MSR1, P2RY2, PECAM1, PROS1, RAC1, STAB2, TIMD4, TLR2, TULP1, TYRO3

Column: mmc2.xlsx-Table_S18-Unnamed_43
Genes (55): ABCA1, ABCA7, ADGRB1, AGER, AIF1, ALOX15, ANO6, APPL2, ARHGAP12, ARHGAP25, BECN1, BIN2, C3, CD300A, CD36, CDC42, CLCN3, CLEC7A, ELMO1, F2RL1, FCER1G, FCGR1A, FCGR2B, GATA2, GSN, GULP1, ITGA2, ITGAM, ITGB2, LBP, MEGF10, MFGE8, MSR1, MYH9, NCKAP1L, PLCG2, PPARG, RAB31, RAC1, RAC2, RHOBTB1, RHOBTB2, RHOG, RHOH, SH3BP1, SIRPA, STAP1, THBS1, TREM2, TREML4, XKR4, XKR5, XKR6, XKR7, XKR8

Column: mmc2.xlsx-Table_S18-Unnamed_44
Genes (35): DNA2, FEN1, LIG1, MCM2, MCM3, MCM4, MCM5, MCM6, MCM7, PCNA, POLA1, POLA2, POLD1, POLD2, POLD3, POLD4, POLE, POLE2, POLE3, POLE4, PRIM1, PRIM2, RFC1, RFC2, RFC3, RFC4, RFC5, RNASEH1, RNASEH2A, RNASEH2B, RNASEH2C, RPA1, RPA2, RPA3, SSBP1

Column: mmc2.xlsx-Table_S18-Unnamed_45
Genes (61): AICDA, ATRX, BCL6, BRCA2, CDC45, CDC7, CDT1, CHEK2, DACH1, DBF4, DNA2, DONSON, E2F7, E2F8, FBXO5, FEN1, GINS1, GINS3, GMNN, INO80, LIG1, MCM2, MCM3, MCM4, MCM5, MCM6, MCM7, NUGGC, ORC3, PCNA, POLA1, POLA2, POLD1, POLD2, POLD3, POLD4, POLE, POLE2, POLE3, POLE4, PRIM1, PRIM2, RAD51, RFC1, RFC2, RFC3, RFC4, RFC5, RPA1, RPA2, RPA3, RTEL1, RTF2, SENP2, TERF1, TERF2, TIPIN, UPF1, WIZ, ZMPSTE24, ZPR1

Column: mmc3.pdf-0-CYP11A1
Genes (6): CYP11B1, CYP11B2, CYP17A1, CYP21A2, HSD3B2, STAR
